Paper: PMC13594312 (part 1 of 2)
Source: Rummagene, which extracts columns of genes from supplementary tables. Genes are given as human symbols even where the study used another organism, and not in the table's order.

Column: 42003_2026_10460_MOESM4_ESM.xlsx-Supplementary_Data_5-Unnamed_1
Genes (199): ANLN, ANP32B, ANP32E, APLP2, ARL6IP1, ASF1B, ASPM, ATAD5, AURKB, B2M, BIRC5, BSG, BUB3, C1QBP, CACYBP, CALM1, CALM2, CALM3, CALR, CARHSP1, CCDC34, CCNA2, CCNB1, CCNB2, CCT5, CCT6A, CDC20, CDCA3, CDCA4, CDCA5, CDK1, CDKN3, CDT1, CENPF, CENPK, CENPM, CENPN, CENPU, CENPW, CKAP2, CKS1B, CKS2, CLSPN, COX8A, CYC1, DDX39A, DEK, DEPDC1, DHFR, DHTKD1, DIAPH3, DNAJC9, DTYMK, DUT, DYNC2I2, EBP, EIF1AX, ERH, FDPS, FUS, GGCT, GMNN, GTSE1, H1-10, H2AX, H2AZ1, H2AZ2, H4C3, HACD3, HELLS, HMGB1, HMGB2, HMGN1, HMGN2, HMMR, HNRNPA2B1, HNRNPA3, HNRNPAB, HNRNPD, HNRNPDL, HNRNPF, HNRNPR, HNRNPU, HSP90AA1, HSP90B1, HSPD1, ILF3, KHDRBS1, KIF22, KIF23, KPNA2, KPNB1, LBR, LDHA, LMNB1, LMNB2, LSM4, LSM5, LY6E, MAD2L1, MCM7, MEST, MKI67, MT-ATP6, MT-CO1, MT-CO2, MT-CO3, MT-CYB, MT-ND1, MT-ND2, MT-ND3, MT-ND4, MT-ND5, MT2A, MYBL2, MZT2A, MZT2B, NAP1L1, NASP, NCAPG, NME2, NOP56, NUCKS1, NUCLEOLIN, NUF2, NUSAP1, ORC6, P4HB, PA2G4, PAXX, PBK, PCLAF, PCNA, PDIA6, PGP, PHGDH, PNN, PPIA, PRC1, PRDX4, PRKDC, PSIP1, PTGES3, PTMA, PTMS, PTTG1, RAD21, RAN, RANBP1, RCN2, RNPS1, RPA3, RRM1, RRM2, SEC11A, SERBP1, SET, SFPQ, SIVA1, SMC1A, SMC2, SMC3, SMC4, SNRPB, SNRPD1, SNRPF, SNRPG, SRRM2, SRSF10, SRSF2, SRSF3, SRSF7, SSRP1, STMN1, TACC3, TFDP1, TK1, TMEM97, TMPO, TOMM40, TOMM5, TOP2A, TPM3, TPX2, TRIM28, TUBA1B, TUBA1C, TUBB, TUBB4B, TUFM, TYMS, UBE2C, UBE2S, UBE2T, USP1, VKORC1, YBX1, YWHAH, ZWINT

Column: 42003_2026_10460_MOESM4_ESM.xlsx-Supplementary_Data_5-Unnamed_2
Genes (198): ACOT13, ACTB, AIF1, ANXA5, ATP5F1E, ATP5IF1, ATP5MC1, ATP5MC2, ATP5MC3, ATP5ME, ATP5MF, ATP5MG, ATP5MJ, ATP5PD, ATP5PO, BEX3, C1QA, C1QB, C1QC, C1orf56, CALM2, CD14, CD36, CDK1, CLTA, COX7B, COX7C, COXFA4, CSTA, DBI, ECH1, ECI2, EEF1A1, EEF1B2, EEF1G, EIF3E, ESD, F13A1, FAU, FCER1G, FKBP3, FOLR2, FTH1, GAPDH, GCHFR, GGCT, GSTO1, GSTP1, H3-3A, HINT1, HMGA1, HMGB1, HMGN2, HNRNPA1, HSPE1, LDHB, LRRC75A, LSM3, LY96, MEF2C, MIF, MT2A, MYCBP, MYL6, NACA, NDUFA11, NDUFB2, NDUFB3, NDUFS5, NDUFS6, NPM1, NUSAP1, PAGE4, PCNA, PFN1, PHLDA2, POLR2G, POLR2L, PRDX1, PRDX2, PRDX5, PSMA4, PSME1, PTMA, RACK1, RNASE1, RPL10, RPL10A, RPL11, RPL12, RPL13, RPL13A, RPL14, RPL15, RPL17, RPL18, RPL18A, RPL19, RPL21, RPL22, RPL23, RPL23A, RPL24, RPL26, RPL27, RPL27A, RPL28, RPL29, RPL3, RPL30, RPL31, RPL32, RPL34, RPL35, RPL35A, RPL36, RPL36A, RPL36AL, RPL37, RPL37A, RPL38, RPL39, RPL41, RPL5, RPL6, RPL7, RPL7A, RPL8, RPL9, RPLP0, RPLP1, RPLP2, RPS10, RPS11, RPS12, RPS13, RPS14, RPS15, RPS15A, RPS16, RPS17, RPS18, RPS19, RPS2, RPS20, RPS21, RPS23, RPS24, RPS25, RPS26, RPS27, RPS27A, RPS28, RPS29, RPS3, RPS3A, RPS4X, RPS5, RPS6, RPS7, RPS8, RPS9, RPSA, S100A10, S100A11, SCN9A, SERF2, SKP1, SLIRP, SMAGP, SNRPC, SNRPD1, SNRPD2, SNRPE, SNRPG, SOD1, SPP1, STMN1, SUCLG1, TIMM8B, TMA7, TMSB10, TMSB4X, TOMM7, TUBA1B, TUBB, TYROBP, UBA52, UBB, UBE2C, UQCR10, UQCRB, UQCRH, UQCRQ, VAMP8, VGLL1, XAGE2, XAGE3

Column: 42003_2026_10460_MOESM4_ESM.xlsx-Supplementary_Data_5-Unnamed_3
Genes (195): ACSS1, ADAMTS6, ADAMTSL4, ADGRG1, AGL, AHNAK, AKAP9, ALDH7A1, ANKH, APLP2, APP, ARGLU1, ARL6IP5, ASPH, ATP2B1, ATP6AP2, BBX, BCAM, BCAP31, BMP7, BRD4, BSG, CAMK2G, CCNL1, CD46, CD59, CDH1, CDK6, CLDN4, CLN3, CLTC, COLEC12, CRIM1, CRYBG1, CSF2RA, CSF3R, CST3, CTSC, CTSL, DAG1, DDB1, DDX17, DDX5, DEGS1, DLG1, DLG5, DNMT1, DOCK8, DPP4, DSP, DUSP9, ECHDC2, EFEMP1, EGFR, EGR1, EIF4A2, EML4, EXTL2, F5, FBLN1, FBN1, FBN2, FOLR1, FOS, FOSB, FOXO4, FOXP1, FRMD4A, FUCA1, FUS, GJA1, GLG1, GNAS, GRN, GSTK1, GTF2I, HOOK2, HSP90B1, HSPA5, IDH1, IFI6, IGDCC3, IL10RB, ITGA6, ITGAV, ITGB4, ITGB5, ITIH5, ITM2B, JUN, JUND, KANK1, KDM5B, KTN1, LAMA5, LAMB1, LAMC1, LARGE2, LEPROT, LGR5, LRP1, LRP2, LRPAP1, MAGED1, MAGED2, MEST, MET, MORC4, MPHOSPH8, MPZL1, MSI2, MT-ATP6, MT-CO1, MT-CO2, MT-CO3, MT-CYB, MT-ND1, MT-ND2, MT-ND3, MT-ND4, MT-ND5, MT-ND6, MYH10, N4BP2L2, NCOA3, NF1, NFE2L3, NHLRC3, NKTR, NR2F2, NRP2, OLR1, ORMDL1, P4HB, PARP1, PBX1, PDIA3, PEG10, PEG3, PHACTR2, PISD, PLD3, PLPP3, PNISR, PNRC1, POLR2J3, PSAP, PTTG1IP, RBM39, RRBP1, RSRP1, RTN4, SEC62, SELENOP, SEMA6A, SERINC2, SERPINF1, SF1, SIGLEC6, SLC12A9, SLC22A11, SLC26A2, SLC27A2, SLC2A1, SLC40A1, SLC43A2, SLC6A4, SMARCA2, SON, SPINT1, SPINT2, SRSF11, SRSF5, SYNE2, TBL1X, TCAF1, TENM3, TFDP2, TGM2, TIMP3, TINAGL1, TLE4, TMBIM6, TMED4, TMEM150C, TMEM59, TPST2, UBE2H, UTRN, VSIR, VWA1, WASF2, WLS, WSB1, YAP1

Column: 42003_2026_10460_MOESM4_ESM.xlsx-Supplementary_Data_5-Unnamed_4
Genes (194): AAK1, ABHD5, AKAP9, ANXA1, AP2A1, APLP2, APMAP, APP, ARG2, ARHGAP18, ARHGAP24, ARID3A, ARID5B, ARL4A, ATG9B, ATP10D, ATP6V0C, ATP6V1G1, ATXN7, B3GNT5, BACE2, BASP1, BCORL1, BRAF, BTG1, BTG3, BZW2, CCNDBP1, CD55, CD63, CDKN1C, CDYL, CEBPA, CEBPB, CGA, CLIP1, CMAS, COBLL1, CPEB4, CPM, CRYBG1, CSF3R, CSNK1A1, CYP11A1, CYP19A1, DAB2, DDX5, DHRS9, DHX36, DNAJB9, EIF1, EIF4G2, EPAS1, EPHB4, EPS8L1, ERC1, ERVFRD-1, ERVV-1, ERVW-1, ESRRG, EZR, FAM13A, FAM184A, FAR2, FDX1, GABARAPL1, GADD45G, GATA3, GDF15, GNAS, GOLGA4, GREM2, GRN, GSE1, GSTA3, H3-3B, HDAC5, HERPUD1, HEXIM1, HLA-E, HSD17B1, HSPA5, HSPB1, HSPB8, IDS, IGSF5, INSL4, KCNN4, KDM5B, KIAA0040, KMO, KMT2C, KRT23, LGALS16, LYPD3, MAFF, MAFK, MAN1A2, MAP1LC3A, MAP1LC3B, MIDN, MLLT1, MT-ATP6, MT-CO1, MT-CO2, MT-CO3, MT-CYB, MT-ND1, MT-ND2, MT-ND3, MT-ND4, MT-ND5, MUC15, MYO10, NECTIN3, NECTIN4, NFE2L3, NFKBIA, NFYB, NRBF2, NUCB2, NUFIP2, NUPR1, OTUB2, OVOL1, PAIP2, PAPOLA, PDCD4, PDLIM2, PEG3, PGF, PHLDA2, PIK3C2A, PIM3, PRKCZ, PRRC2C, RAB11A, RAB9A, RAI14, RAP1B, RASA1, RBM47, RBMS1, RHOBTB1, RNASEK, RRBP1, RYBP, S100P, SECISBP2L, SEMA6A, SEMA7A, SERINC5, SERP1, SERPINB2, SGK1, SIAH1, SIAH2, SIN3B, SLC13A4, SLC16A3, SLC19A1, SLC19A2, SLC1A2, SLC22A11, SLC26A2, SLC2A1, SLC38A9, SLC3A2, SLC40A1, SLC43A2, SLC49A4, SLC52A1, SPAG9, SQSTM1, ST3GAL4, TACC2, TAX1BP1, TBX3, TCAF1, TCF25, TFRC, TINCR, TMEM40, TOP1, TOX4, TPM4, TUT7, UBE2B, UTRN, VAV3, WSB1, ZFAND6, ZNF292, ZNF703

Column: 42003_2026_10460_MOESM4_ESM.xlsx-Supplementary_Data_5-Unnamed_5
Genes (194): ABCA7, ACTB, ACTN1, ADAM12, ADAMTS1, ADM, AFAP1, AIF1L, ANXA4, AP3S1, APOC1, ARHGDIB, ARID3A, ASCL2, ATF3, B2M, BRI3, BZW2, C12orf75, C1QTNF6, CALD1, CALR, CALU, CAP1, CAPG, CCN1, CCNE1, CD276, CD63, CD9, CDKN1C, CEBPB, CEBPD, CITED2, CLDN19, CLTB, CMTM3, COL27A1, COL4A1, COL4A2, COTL1, DIO2, DOCK5, EBI3, EFHD2, EFNA1, EIF4EBP1, ENG, EPAS1, F11R, FBLIM1, FHL2, FLNB, FLT1, FN1, FNDC3B, FOS, FOSB, FOSL2, FSTL1, FSTL3, FXYD5, GALNT1, GATA2, GATA3, GJA5, GLIPR1, GLRX, GPR146, GRB2, HAPLN3, HLA-C, HLA-E, HLA-G, HPGD, HSD3B1, HSP90B1, HSPA2, HTRA1, HTRA4, IFITM3, IGFBP3, IL1R1, IL1RAP, ISG15, ISM2, ITGA5, ITGB1, ITM2B, JAK1, JPT1, JUND, KDELR1, KDELR2, KLF6, KRT19, KRT7, KRT8, KRTCAP2, LAIR2, LAPTM4A, LGALS1, LGALS3BP, LHFPL6, LIMA1, LITAF, LMAN1, LRRFIP1, LY6K, MBD2, MBNL2, MFAP2, MFAP5, MMP14, MORF4L2, MT1E, MT1F, MT1X, MXRA8, MYADM, MYH9, NICOL1, NLRP2, NOTUM, NPC2, NRIP1, OPN3, P4HA1, P4HB, PDIA4, PDIA6, PDLIM5, PGF, PKP2, PLAC8, PLCL2, PLIN2, PLK2, PLOD1, PPIB, PPP1R14B, PRSS8, PSAP, PTGES, PTN, PTPRF, PXN, QSOX1, RABAC1, RALBP1, RFK, RGS16, RHOBTB3, RPS27L, SAT1, SDC4, SDCBP, SELENOM, SEMA4C, SERPINE2, SH3BGRL3, SH3BP5, SLC16A3, SLC2A3, SLC39A8, SLCO4A1, SOX4, SPARC, SRI, SSR3, SSR4, SYT8, TAGLN2, TCF7L2, TFPI, TGFB1, TIMP1, TIMP2, TLE5, TMED10, TMED2, TMEM50A, TMSB10, TNFAIP3, TPM1, TPM4, TSPO, TUBB6, TYMP, UPP1, VASP, VGLL3, XBP1, YWHAZ

Column: 42003_2026_10460_MOESM4_ESM.xlsx-Supplementary_Data_5-Unnamed_6
Genes (197): AATF, ABHD5, ADHFE1, AKIRIN2, AKR1B1, ALAS1, ANXA1, ARF4, ARG2, ARHGAP18, ARID5B, ARL4A, ATP6V0C, ATP6V0D1, ATP6V1D, ATP6V1E1, ATP6V1F, ATP6V1G1, BACE2, BPGM, BTG1, BTG3, BZW2, CCNDBP1, CDKN1C, CEBPA, CEBPB, CGA, CGB3, CHMP4B, CKB, CLIC3, CLTA, CMAS, COQ10B, COX6C, COX7B, CYP11A1, CYP19A1, DAB2, DCTN6, DEDD2, DHRS9, DNAJB4, DNAJB9, DPEP2NB, EDF1, EIF1, EIF4A1, EIF4G2, EPS8L1, ERVFRD-1, ERVW-1, EZR, FAR2, FAU, FDX1, FXYD3, GABARAP, GABARAPL1, GADD45G, GDF15, GPR87, GREM2, GSKIP, GSTA3, H3-3B, HBP1, HES1, HEXIM1, HIGD1A, HMGB3, HMOX1, HNRNPH2, HOPX, HSD17B1, HSPB1, HSPB8, IGSF5, INSL4, ISG20, KIAA0040, KISS1, KMO, KRT18, KRT23, KRT8, KYNU, LGALS13, LGALS16, LYPD3, MAFF, MAOA, MAP1LC3A, MAP1LC3B, MAP3K8, MOB4, MTHFS, MUC15, MYO10, NACA, NAGK, NDUFA6, NEURL1, NFKBIA, NFYB, NRBF2, NUCB2, NUPR1, OAZ1, OSER1, OTUB2, OVOL1, PAIP2, PAPOLA, PDCD4, PDLIM2, PGF, PHLDA2, PHOSPHO1, PHYHIPL, PIM3, PLIN2, PMAIP1, PRKCZ, PSMA1, PSMC4, RAB11A, RAB1A, RAB2A, RAB9A, RAP1B, RBM42, RBM8A, RNASEK, RNF11, RPL10, RPL13A, RPL17, RPL21, RPL23A, RPL24, RPL26, RPL30, RPL31, RPL34, RPL39, RPL41, RPLP1, RPLP2, RPS11, RPS12, RPS13, RPS14, RPS20, RPS25, RPS27, RPS27A, RPS28, S100A11, S100A9, S100P, SDC1, SEC61G, SECISBP2L, SEM1, SERF2, SERP1, SERPINB2, SGK1, SH3BP5, SIAH1, SKP1, SLC13A4, SLC40A1, SQSTM1, ST3GAL4, SUB1, TAX1BP1, TBPL1, TBX3, TINCR, TMEM40, TOP1, TOX4, TPT1, TRAPPC2B, UBA52, UBE2A, UBE2B, UBE2D1, VCF1, VGLL1, XAGE3, YPEL5, ZFAND6, ZNF703

Column: 42003_2026_10460_MOESM4_ESM.xlsx-Supplementary_Data_5-Unnamed_7
Genes (193): ABCA7, ACTB, ACTG1, ADA, ADAM12, AIF1L, ANXA2, ANXA4, AP3S1, APOC1, ARHGDIB, ASCL2, B2M, BST2, BZW2, C12orf75, C1QTNF6, C1orf56, CA2, CALD1, CAPG, CCNB1, CCNE1, CD63, CD9, CGA, CHCHD10, CITED2, CLIC3, CLTB, CMTM3, COL4A1, COTL1, CSH1, CSTB, DIO2, DSTN, EBI3, EEF1A1, EFHD2, EFNA1, EPSTI1, FABP5, FABP7, FLT1, FN1, FOS, FSTL3, FTH1, FXYD5, GAPDH, GCM1, GLIPR1, GLO1, GLRX, GPX4, HAPLN3, HLA-C, HLA-G, HPGD, HSPA2, HTRA4, ID3, IFI27, IFITM3, IGFBP3, ISG15, ITGA5, ITM2B, JAK1, JPT1, KRT18, KRT19, KRT7, KRT8, LAIR2, LAPTM4A, LDHA, LGALS1, LIMA1, LITAF, LRRC75A, LY6E, LY6K, MFAP2, MFAP5, MIF, MMP12, MMP2, MORF4L2, MT1E, MT1F, MT1G, MT1H, MT1X, MXRA8, MYL12A, MYL6, NICOL1, NME2, NOTUM, NPC2, PFN1, PGF, PHKG1, PLAC8, PLIN2, PLK2, PPIB, PPP1R14B, PRG2, PTN, QSOX1, RALBP1, RFK, RGS16, RPL10, RPL11, RPL13, RPL17, RPL18A, RPL23A, RPL26, RPL27, RPL29, RPL30, RPL32, RPL35, RPL35A, RPL36, RPL37, RPL37A, RPL38, RPL39, RPL41, RPL8, RPL9, RPLP0, RPLP1, RPLP2, RPS11, RPS13, RPS15A, RPS17, RPS18, RPS19, RPS24, RPS27, RPS27A, RPS27L, RPS29, RPS3A, RPS6, RPS7, RPS9, S100A11, S100A4, SDC4, SDCBP, SEC61G, SELENOM, SERPINE2, SFRP1, SH3BGRL3, SH3BP5, SLC16A3, SOX4, SPP1, SRI, SSR3, SSR4, TAGLN2, TFPI, TFPI2, TGFB1, TIMP1, TIMP2, TLE5, TMSB10, TNFAIP2, TNFSF10, TNNI2, TPM1, TPM4, TSPO, TUBA1C, TUBB, TUBB6, TXN, TYMP, UPP1, VASP, YBX1

Column: 42003_2026_10460_MOESM4_ESM.xlsx-Supplementary_Data_6-Supplementary_Data_6_Genes_highly_expressed_in_CTB3_late_1st_Trimester_vs_CTB1_and_CTB2_Early_1st_Trimester
Genes (96): ARHGAP11A, ARHGEF39, ASF1B, AURKA, AURKB, BIRC5, BUB1, BUB1B, CCNA2, CCNB1, CCNB2, CCNE2, CCNF, CDC20, CDC25C, CDCA2, CDCA3, CDCA5, CDCA8, CDK1, CDKN3, CENPA, CENPK, CENPM, CENPN, CENPU, CENPW, CEP55, CKAP2L, CLSPN, CSF3R, DEPDC1, DEPDC1B, DLGAP5, DSCC1, EIF4EBP1, ESCO2, EXO1, FABP5, FBN1, FLT1, FOXM1, FXYD5, GTSE1, H1-1, H1-3, HJURP, KDM5B, KIF15, KIF20A, KIF23, KIF2C, KIF4A, KIFC1, MAD2L1, MARCKSL1, MELK, MND1, MXD3, NCAPG, NCAPH, NDC80, NEK2, NUF2, NUSAP1, OIP5, OLR1, PBK, PCNA, PKMYT1, PLK1, POC1A, PSRC1, PTTG1, RAD51, RAD51AP1, RAD54L, RRM2, SACK1D, SHCBP1, SKA1, SKA3, SLC22A11, SLC40A1, SPAG5, SPC24, SPC25, TACC3, TPX2, TROAP, TTK, TUBA1B, UBE2C, UBE2T, UHRF1, VSIR

Column: 42003_2026_10460_MOESM4_ESM.xlsx-Supplementary_Data_7-Supplementary_Data_7_Genes_highly_expressed_in_CTB1_Early_1st_Trimester_vs_CTB2_Early_1st_Trimester
Genes (481): AAK1, ABHD17A, ACIN1, ACTN1, ACTN4, ADAMTS1, ADAMTSL4, ADAR, ADGRG1, AFDN, AFF4, AHCYL1, AHNAK, AKAP9, ALYREF, ANAPC5, ANKRD11, APLP2, APMAP, APP, ARF1, ARGLU1, ARHGAP24, ARID1A, ARID1B, ARID3A, ARID4B, ARL6IP1, ASH1L, ASPH, ASPM, ATF3, ATF4, ATF6B, ATP13A3, ATP1A1, ATP1B3, ATP2A2, ATP2B1, ATP6AP1, ATP6V0B, ATRAID, ATRX, AUP1, B2M, BASP1, BAZ1B, BBX, BCAM, BCAP31, BCLAF1, BDP1, BMP7, BPTF, BRD2, BRD4, BRI3, BSG, CALD1, CALR, CALU, CANX, CCAR1, CCDC14, CCDC47, CCNL1, CCR7, CD151, CD164, CD46, CD63, CD81, CD99, CDH1, CDK12, CDV3, CELF1, CENPF, CHD1, CHD2, CHD4, CHPF, CLDN4, CLIP1, CLK1, CLTC, CMTM6, COL4A1, COL4A2, COLEC12, COPA, CREB3L2, CRIM1, CSF3R, CSNK1A1, CST3, CTDNEP1, CTNND1, CTSB, CTSC, CTSL, CYBA, DAG1, DDB1, DDOST, DDX17, DDX3X, DDX46, DEK, DHTKD1, DHX36, DICER1, DLG1, DNAJB1, DNAJB11, DPP4, DSC2, DSC3, DSG2, DSP, DYNC1H1, EFEMP1, EGFR, EGR1, EIF1AX, EIF3A, EIF3B, EIF4B, EIF4G1, EIF4H, EIF5, EMC10, EML4, ENAH, EPAS1, ERP29, ERP44, EWSR1, F11R, FAM120A, FBLN1, FBN1, FBN2, FNBP4, FOS, FOSB, FOXP1, FRMD4A, FSTL1, FUS, GAA, GANAB, GATA3, GCC2, GJA1, GLG1, GNAI2, GNAQ, GNB1, GOLGA4, GOLGB1, GPAA1, GPBP1, GRN, GSE1, GTF2I, H1-10, H2AZ1, H2AZ2, H4C3, HACD3, HACL2, HDGF, HECTD1, HELLS, HEXA, HIC2, HM13, HMGB2, HNRNPAB, HNRNPD, HNRNPR, HNRNPU, HOOK2, HP1BP3, HSP90B1, HSPA5, IARS2, IER2, IGDCC3, IL6ST, ILF3, IPO7, IQGAP1, ISM2, ITGA6, ITGB1, ITGB5, ITIH5, JMJD1C, JUN, JUNB, JUND, KANSL1, KDELR1, KDELR2, KHDRBS1, KHSRP, KIF5B, KLF6, KPNB1, KRTCAP2, KTN1, LAMA5, LAMB1, LAMC1, LAMP1, LAPTM4A, LARP1, LBR, LEPROT, LGALS3BP, LIMA1, LIMS1, LMAN1, LMAN2, LMBRD1, LMF2, LMNB2, LMO7, LRP1, LRPAP1, LSR, LTBP1, LUC7L3, MACF1, MAN1A2, MARCHF6, MCL1, MDK, MDM4, MESD, MEST, MINDY2, MKI67, MLEC, MME, MMP14, MPHOSPH8, MPZL1, MSI2, MT-ATP6, MT-CO1, MT-CO2, MT-CO3, MT-CYB, MT-ND1, MT-ND2, MT-ND3, MT-ND4, MT-ND4L, MT-ND5, MT-ND6, MTF2, MYCBP2, MYDGF, MYH10, MYH9, N4BP2L2, NCOR1, NECTIN2, NEMF, NF1, NFE2L3, NHLRC3, NIPBL, NKTR, NOC2L, NPC2, NPEPPS, NR2F2, NR2F6, NRP2, NSD1, NSD3, NUCB1, NUCKS1, OS9, OSTC, P4HB, PABPC1, PABPN1, PAWR, PCBP1, PCBP2, PCM1, PCOLCE2, PDCD7, PDIA3, PDIA4, PDIA6, PEG3, PHACTR2, PHF14, PHF3, PHIP, PHKB, PKN2, PLPP3, PNISR, PNN, POLR2J3, POR, PPIC, PPIG, PPP1R12A, PPP1R14B, PPP1R15A, PPP4R3A, PRDX4, PRKCSH, PRKDC, PRPF38B, PRPF40A, PRRC2C, PSAP, PTBP1, PTPRF, QKI, RAD21, RBBP6, RBM25, RBM26, RBM39, RBM47, RBM5, RBMS1, RCN1, RCN2, REEP5, RIF1, RNF149, RNPS1, ROCK1, RPN1, RPN2, RRBP1, RSBN1L, RSRP1, RTN4, SARAF, SCAF11, SDF4, SEC31A, SEC61A1, SEC62, SEC63, SELENOS, SEMA6A, SEPTIN11, SEPTIN2, SERPINH1, SF1, SF3B1, SFPQ, SFXN1, SGCE, SIGLEC6, SKP2, SLC16A1, SLC22A11, SLC26A2, SLC2A1, SLC38A1, SLC38A10, SLC38A2, SLC39A1, SLC39A10, SLC3A2, SLC43A2, SLC44A2, SMARCA2, SMARCA4, SMARCC1, SMC1A, SMC3, SMC4, SMCHD1, SON, SPARC, SPCS2, SPG7, SPINT1, SPPL2A, SPTBN1, SQLE, SREK1, SRRM2, SRSF1, SRSF10, SRSF11, SRSF2, SRSF4, SRSF5, SRSF6, SRSF7, SSBP3, SSR1, STK24, STT3B, SURF4, SUZ12, SYNCRIP, SYNE2, TACC1, TAF1D, TCAF1, TCERG1, TEAD1, TECR, TENM3, TGOLN2, THOC2, THRAP3, TIMP3, TM9SF2, TM9SF3, TMBIM6, TMED10, TMED9, TMEM165, TMEM245, TMEM259, TMEM41B, TMEM59, TMEM87A, TOMM20, TOP2A, TPM4, TPR, TRA2A, TRA2B, TRAM1, TRIM28, TRIM33, TRIM44, TRIM56, TRIOBP, TTC3, TUFM, TUG1, TUSC3, TUT4, UBE2M, UBE2R2, UBE2S, UBE3A, UBXN4, UFL1, USP22, UTRN, VCL, VMP1, VWA1, WAC, WEE1, WLS, WSB1, XBP1, XPO1, YBX3, YME1L1, YTHDC1, YWHAZ, YY1, ZC3H13, ZFAND5, ZFHX3, ZFP36L1, ZNF106, ZNF638

Column: 42003_2026_10460_MOESM4_ESM.xlsx-Supplementary_Data_8-Supplementary_Data_8_Genes_highly_expressed_in_CTB2_Early_1st_Trimester_vs_CTB1_Early_1st_Trimester
Genes (97): AIF1, ALDH1A1, ALOX5AP, ARHGAP30, BCL11A, BCL2A1, C1QA, C1QB, C1QC, C3AR1, CCL2, CCL3, CCL3L1, CCL4L2, CD14, CD163, CD180, CD28, CD36, CD37, CD4, CD5L, CD84, CTSS, CYBB, CYTH4, F13A1, FCER1G, FCGR2A, FGD2, FOLR2, GIMAP4, GLIPR1, GPR34, GYPC, HAVCR2, HCST, HLA-DRA, HPGDS, IGF1, IGSF6, ITGB2, LAPTM5, LCP2, LILRB5, LPAR5, LPAR6, LRRC39, LST1, LY96, LYVE1, MAF, MARCHF1, MARCO, MEF2C, MNDA, MRC1, MS4A4A, MS4A6A, MS4A7, MSR1, NAV3, NCKAP1L, NNMT, OTOA, PARP15, PCDH12, PIK3CG, PLA2G7, PLEK, PTPRC, PTPRO, RASSF4, RENBP, RNASE1, RNASE6, S100A1, S100A8, SCN1B, SCN9A, SIGLEC1, SIGLEC14, SLA, SLC9A9, SLCO2B1, SPI1, SPP1, TIMD4, TLR4, TMEM150B, TMEM273, TMIGD3, TNFAIP2, TSPAN7, TYROBP, VSIG4, ZEB2

Column: 42003_2026_10460_MOESM4_ESM.xlsx-Supplementary_Data_9-Unnamed_1; 42003_2026_10460_MOESM4_ESM.xlsx-Supplementary_Data_9-Unnamed_2; 42003_2026_10460_MOESM4_ESM.xlsx-Supplementary_Data_9-Unnamed_3; 42003_2026_10460_MOESM4_ESM.xlsx-Supplementary_Data_9-Unnamed_4; 42003_2026_10460_MOESM4_ESM.xlsx-Supplementary_Data_9-Unnamed_5; and 2 more
Genes (83): ABHD5, ADAM12, AFF1, AIF1L, ATG9B, BRAF, CBLB, CLIP1, COBLL1, COL27A1, COL4A1, CPS1, CRISPLD1, CSF3R, CYP19A1, DHRS9, DIO2, DYSF, EBI3, EPS8L1, EPSTI1, F13A1, FBLIM1, FLT1, FN1, GLDN, GPC3, GPT2, GREM2, HAPLN3, HEG1, HMMR, HPCAL1, HPGD, HSD11B2, HSD3B1, HSPG2, HTRA1, HTRA4, JAK1, JAM2, KCNN4, KMO, KRT19, KRT23, KYNU, LGALS16, MAOA, NDRG1, NLRP2, NOTUM, OTUB2, PAPPA, PAPPA2, PGF, PHOSPHO1, PLAC8, PLCL2, PLOD2, PRKAG2, PRKCZ, PTPRF, QSOX1, RHOBTB1, RIPOR2, SECISBP2L, SEMA6A, SERPINE1, SERPINE2, SFRP1, SLC1A2, SLC40A1, SLC43A2, SPP1, SVEP1, TACC2, TMEM40, TNFAIP3, TNFSF10, TPM1, UPP1, WWTR1, ZNF292

Column: 42003_2026_10460_MOESM4_ESM.xlsx-Supplementary_Data_11-Supplementary_Data_11_Genes_highly_expressed_in_either_the_basal_plate_ROIs_or_chorionic_plate_ROIs_in_GeoMx_spatial_WTA_dataset
Genes (34): APOC1, APOE, AQP3, CAV1, CYP26A1, DDX3Y, DPP7, EGLN3, EHD3, EIF1AY, FOS, H1-1, H3C12, H4C9, HAP1, HAPLN3, HLA-G, LAIR2, LDHA, LPCAT1, LY6D, LY6K, MMP12, PAEP, PFKP, PNCK, PRG2, RPS26, RPS29, RPS4Y1, SCD, SLCO4A1, SUPT7L, TLL1

Column: 42003_2026_10460_MOESM4_ESM.xlsx-Supplementary_Data_11-Unnamed_1
Genes (77): ADAMTS3, ADGRL3, ANK1, ART1, B4GALNT1, CALHM4, CAMK2N2, CCDC184, CD320, COL1A1, COL1A2, COL3A1, COL5A1, CREB3, CRH, DCN, EDN1, ERV3-1, FAIM2, FAM3B, FREM1, G0S2, GDE1, GH1, GH2, GJC2, GNG2, GNGT1, GPNMB, GPR4, GZMH, HEXB, HTRA1, IFI30, KISS1, KRT5, LGALS14, LNPEP, MAP3K7CL, MFAP4, MSRB3, MUC20, MYBPC2, NAIP, NCF1, NXF2, OR4E1, PAPPA2, PCSK6, PITX1, PLXDC2, PRSS22, PSG11, PSG3, PSG6, PSG7, PSG8, PTK6, SBSN, SCAP, SCNN1B, SEMA3B, SERPINA1, SMIM23, SOX9, SPMIP1, TBC1D28, TFPI2, TIE1, TREM1, TUSC3, UGT2B10, ULBP1, VASN, WDHD1, XKR4, ZNF821

Column: 42003_2026_10460_MOESM4_ESM.xlsx-Supplementary_Data_12-Unnamed_1
Genes (197): ACADVL, ACSS1, ADGRG1, ADI1, ALDH7A1, ANXA2, APLP2, APP, ARL6IP5, ASPH, ATP5F1A, ATP5F1B, ATP5F1C, ATP5MC2, ATP5PO, ATP6AP2, ATRAID, B2M, BBX, BCAM, BEX3, BEX4, BRD4, BSG, BTG1, CAMK2G, CCNL1, CCR7, CD46, CD59, CDKN1C, CDO1, CIRBP, CLDN4, CLN3, CNPY2, COMT, COX6A1, COXFA4, CRYBG1, CSF2RA, CSF3R, CST3, CTSC, CTSL, CUTA, DDOST, DNMT1, DSP, DUSP9, ECH1, ECHDC2, ECHS1, ECI2, EEF1G, EFEMP1, EGFR, EGR1, EID1, EIF3H, EIF4A2, EML4, ERGIC3, ERP29, ETFB, EXTL2, FAM3B, FBLN1, FBN1, FBN2, FOLR1, FOS, FOSB, FUCA1, FXYD3, GPX3, GRN, GSDME, GSTA4, GSTK1, GSTP1, HADHB, HMGN3, HSP90B1, IDH1, IDH2, IFI6, IGDCC3, ISCU, ISM2, ISYNA1, ITIH5, ITM2B, JUN, KCNN4, KRT23, KRT7, LDHB, LEPROT, LGALS3, LRPAP1, LY6E, MAGED1, MAGED2, MBNL3, MESD, MEST, MGST3, MLLT1, MORC4, MPC2, MPP1, MRFAP1, MT-ATP6, MT-CO1, MT-CO2, MT-CO3, MT-CYB, MT-ND1, MT-ND2, MT-ND3, MT-ND4, MT-ND5, N4BP2L2, NDUFA13, NDUFB5, NDUFB9, NFE2L3, NOP53, NRP2, OLR1, P4HB, PAGE4, PARP1, PDIA3, PEBP1, PEG10, PEG3, PERP, PISD, PNRC1, PRDX2, PRDX5, PSAP, PSME1, PYURF, QPRT, RAB38, RPL10A, RPL3, RPN2, RRBP1, RTN2, RTN4, SELENOF, SELENOP, SERPINF1, SKP1, SLC22A11, SLC25A3, SLC25A6, SLC26A2, SLC27A2, SLC2A1, SLC43A2, SLC6A4, SMAGP, SMDT1, SNX3, SPINT1, SPINT2, SRSF5, TCAF1, TCEAL9, TECR, TFDP2, TINAGL1, TMBIM4, TMED4, TMED9, TMEM59, TPST2, TSC22D1, TSPAN13, TUFM, TUSC3, UBXN4, UTRN, VAMP8, VGLL1, VSIR, VWA1, WASF2, WLS, WSB1, XAGE2, XAGE3

Column: 42003_2026_10460_MOESM4_ESM.xlsx-Supplementary_Data_12-Unnamed_2
Genes (199): ABCE1, ABCG2, ACAT2, ACTB, ACTG1, ACTN1, ADISSP, AHNAK, AKAP12, ALYREF, AMD1, ANXA3, ARHGDIB, ATAD3B, ATP1B3, ATP6V0B, BASP1, BRI3, BZW1, C12orf75, C1QBP, C6orf132, CALM1, CALU, CAP1, CAPN2, CARHSP1, CBR1, CCND1, CCT2, CCT3, CCT4, CCT5, CCT6A, CD63, CD81, CD9, CD99, CDC20, CENPW, CFL1, CHCHD10, CLDN6, CLIC1, CLU, CNN2, COL1A2, COTL1, CTDSPL, CTPS1, CYCS, DCUN1D5, DDX21, DIAPH3, DNAJC15, DNAJC7, DYNLL1, EBNA1BP2, EEF1E1, EI24, EIF1AX, EIF2S1, EIF3A, ENO1, EPCAM, EPRS1, FABP5, FADS1, FKBP1A, FLNA, FLNB, FTL, FXYD5, GIPC1, GLO1, GLRX5, GNB1, GPATCH4, GSPT1, H2AZ1, HACD3, HAPLN1, HMGB1, HNRNPAB, HSP90AA1, HSP90AB1, HSPH1, IGF2BP1, IQGAP1, ITGB1BP1, JPT1, KDELR1, KPNA2, KPNB1, KRT18, KRT8, LAPTM4B, LGALS1, LRP2, LRRFIP1, LSM2, MAP4K4, MRPL18, MRPL3, MRPL52, MRPS23, MRTO4, MT1E, MTDH, MTHFD2, MTPN, MYBL2, NLRP2, NME1, NME2, NOL7, NOP10, NQO1, ODC1, PA2G4, PCBP1, PCMT1, PDIA6, PFDN2, PFKP, PKP2, PLS3, POLR2H, POLR3K, PPM1G, PPP1R14B, PRDX1, PRKAR2A, PRKDC, PRXL2A, PSMD1, PTGES3, PTP4A2, PTS, PYGL, RAB5IF, RALA, RALBP1, RAN, RANBP1, RGS10, RPL22L1, RPS19BP1, RRP36, RUVBL1, S100A10, S100A16, SCD, SDCCAG8, SEC61B, SELENOW, SERBP1, SET, SFN, SLC2A3, SLC38A1, SLC3A2, SLC7A8, SNRPE, SRM, SSB, SSR3, STIP1, SYNCRIP, TAGLN2, TARS1, TCP1, TKT, TMED10, TMSB4X, TOMM20, TOMM5, TOMM6, TPM1, TPM2, TPM3, TSC1, TSPAN14, TUBA1B, TUBA1C, TUBB, TUBB2A, TUBB2B, TUBB3, TUBB6, TXNRD1, UBE2E3, UBE2M, UBE2S, UPP1, XRCC5, YBX3, YWHAH, YWHAZ

Column: 42003_2026_10460_MOESM4_ESM.xlsx-Supplementary_Data_12-Unnamed_3
Genes (197): AKR7A2, ANP32B, APLP2, APP, ARGLU1, ASF1B, ASPM, ATAD2, ATAD5, AURKB, B2M, BARD1, BCAM, BIRC5, BMP7, BRCA1, BRCA2, BSG, BUB3, CALM2, CALR, CARHSP1, CCDC14, CCDC34, CCNA2, CCNL1, CDCA3, CDCA4, CDCA5, CDK1, CDT1, CENPF, CENPK, CENPM, CENPN, CENPU, CENPX, CEP152, CHAF1A, CHPT1, CKAP2, CKAP2L, CKS1B, CKS2, CLSPN, CTSC, DEK, DEPDC1, DHFR, DHTKD1, DNAJC9, DNMT1, DTL, DUT, DYNC2I2, EFEMP1, EGR1, EMP2, ETFB, EZH2, FANCA, FBLN1, FBN2, FEN1, FOS, FOSB, FUS, GCHFR, GGCT, GGH, GINS2, GMNN, GSTO1, GTSE1, H2AX, H2AZ1, H2AZ2, H4C3, HELLS, HMGB1, HMGB2, HMGN1, HMGN2, HMMR, HNRNPD, HNRNPDL, HNRNPU, HP1BP3, IDH2, IER2, IGDCC3, ILF3, JUN, KIF20B, KIF22, KIF23, LIG1, LMNB1, LRPAP1, LSM4, LY6E, MAD2L1, MAP7D2, MCM3, MCM7, MEST, MIS18BP1, MKI67, MND1, MPC2, MT-ATP6, MT-CO1, MT-CO2, MT-CO3, MT-CYB, MT-ND1, MT-ND2, MT-ND3, MT-ND4, MT-ND5, MZT2B, NAP1L1, NASP, NCAPG, NDUFB11, NUCKS1, NUF2, NUSAP1, ORC6, P4HB, PABPC1, PARP1, PAXX, PBK, PCLAF, PCNA, PEG10, PEG3, PGP, PNN, PRC1, PRDX2, PSAP, PSIP1, RAD21, RAD51, RAD51AP1, RANBP1, RBMX, RFC2, RFC4, RPA3, RRM1, RRM2, SERPINF1, SF1, SGO1, SIVA1, SLBP, SLC27A2, SLC29A1, SMC1A, SMC2, SMC3, SMC4, SMCHD1, SPC25, SRRM2, SRSF10, SRSF2, SRSF7, STMN1, SUZ12, SYNE2, TCAF1, TECR, TFDP1, TK1, TMPO, TOP2A, TPX2, TSEN34, TSPAN13, TUBA1B, TUBB, TUBB4B, TYMS, UBE2C, UBE2T, UNG, USP1, VKORC1, VWA1, WEE1, YWHAH, ZDHHC12, ZWINT

Column: 42003_2026_10460_MOESM4_ESM.xlsx-Supplementary_Data_12-Unnamed_4
Genes (195): ADI1, ADIRF, AKR1B1, ANXA5, ASS1, ATP5F1E, ATP5IF1, ATP5MC2, ATP5ME, ATP5MF, ATP5MG, ATP5MJ, ATP5PD, ATP5PF, ATP5PO, BACC1, BEX3, BTF3, CDO1, CLIC3, CLTA, COMMD6, COMT, COX14, COX4I1, COX5B, COX6B1, COX6C, COX7B, COX7C, COXFA4, CSTA, CYSTM1, DBI, DCXR, DUSP9, ECH1, ECHS1, ECI2, EEF1A1, EEF1G, EIF3E, ELOB, FAM3B, FAU, FKBP3, FTH1, FXYD3, GAPDH, GSTA3, GSTA4, GSTP1, GTF2H5, H3-3A, HIGD2A, HMGN3, HNRNPA1, IFI6, ISCU, ISYNA1, KRT23, KRT7, LDHB, LGALS3, MIF, MPC2, MPP1, MYL12B, NACA, NDUFA1, NDUFA11, NDUFA2, NDUFB2, NDUFB4, PAGE4, PFDN5, PHLDA2, POLR2L, PRDX2, PRDX5, PSME1, PTRHD1, PYCARD, RAB38, RACK1, ROMO1, RPIA, RPL10, RPL10A, RPL11, RPL12, RPL13, RPL13A, RPL14, RPL15, RPL17, RPL18, RPL18A, RPL19, RPL21, RPL22, RPL23, RPL23A, RPL24, RPL26, RPL27, RPL27A, RPL28, RPL29, RPL3, RPL30, RPL31, RPL32, RPL34, RPL35, RPL35A, RPL36, RPL36A, RPL36AL, RPL37, RPL37A, RPL38, RPL39, RPL4, RPL41, RPL5, RPL6, RPL7, RPL7A, RPL8, RPL9, RPLP0, RPLP1, RPLP2, RPS10, RPS11, RPS12, RPS13, RPS14, RPS15, RPS15A, RPS16, RPS17, RPS18, RPS19, RPS2, RPS20, RPS21, RPS23, RPS24, RPS25, RPS26, RPS27, RPS27A, RPS28, RPS29, RPS3, RPS3A, RPS4X, RPS5, RPS6, RPS7, RPS8, RPS9, RPSA, S100A11, S100A6, S100P, SERF2, SKP1, SLC25A6, SMAGP, SMDT1, SNRPD2, SNX3, TCEAL9, TIMM8B, TMA7, TMEM141, TMSB10, TNNC1, TPT1, TRAPPC6A, TSTD1, UBA52, UBB, UBL5, UQCR10, UQCRB, UQCRQ, VAMP8, VGLL1, WDR83OS, XAGE2, XAGE3
